Paper: PMC4687979
Gene lists read by software from the paper's tables and supplementary files (Rummagene). Names were converted to human gene symbols, whatever the organism studied; row order is not kept.

Column: cin-14-2015-163.nxml--GENE_SYMBOL
Caption: proteins measured from plasma in circulation were obtained on Day 18 (Tables 2 and **3**)  Human tumor-derived intracellular proteins measured from plasma in circulation obtained on Day 18TTNSYNE1FLGTLN1SFRS2IPSKIV2LXPO4TMF1DSG1MTHFD1DSC1DSC3DPP6TGM1DDX21HSD17B4TKTKPRPCATPMPCACD276TUFMMFSD10ENO1IDH1ACAT1SERPINB4; SERPINB3GAPDHSACTBL2CCDC86ALDOAASPRV1LDHACEBPBDECR1GAPDHARG1RALYMARCKSTPI1PSMB8CA2NUBP2CASP14HSPB1PXMP2PRDX5PRDX2TMEM205PARK7CFL1FABP5; FABP5L7; FABP5L2; FABP5PFN1S100A9TXNCSTBCSTANDUFA4
Genes (56): TLN1, MTHFD1, ACTBL2, IDH1, CA2, DDX21, CCDC86, MARCKS, CSTB, TMEM205, CAT, PRDX2, FLG, DSG1, TGM1, SLC75A1, S100A9, CD276, PFN1, NUBP2, CFL1, HSPB1, ALDOA, TPI1, PMPCA, DSC1, CSTA, PARK7, KPRP, RALY, CEBPB, GAPDH, TMF1, TTN, SCAF11, PSMB8, TXN, DECR1, TUFM, SKIC2, GAPDHS, ENO1, CASP14, PRDX5, PXMP2, SYNE1, ACAT1, DPP6, ARG1, LDHA, ASPRV1, DSC3, HSD17B4, XPO4, TKT, COXFA4
